Paper: PMC7136254
Gene lists read by software from the paper's tables and supplementary files (Rummagene). Names were converted to human gene symbols, whatever the organism studied; row order is not kept.

Column: 41419_2020_2408_MOESM31_ESM.xlsx-Members_of_cell_cycle_pathway-Symbol
Caption: sense mutations. We then identified the cell cycle pathway containing 124 genes (Supplementary Table **S18**)  Table S18
Genes (31): ABL1, ANAPC1, ANAPC10, ANAPC11, ANAPC13, ANAPC2, ANAPC4, ANAPC5, ANAPC7, ATM, ATR, BUB1, BUB1B, BUB3, CCNA1, CCNA2, CCNB1, CCNB2, CCNB3, CCND1, CCND2, CCND3, CCNE1, CCNE2, CCNH, CDC14A, CDC14B, CDC16, CDC20, CDC23, CDC25A

Column: 41419_2020_2408_MOESM31_ESM.xlsx-Members_of_cell_cycle_pathway-Symbol_1
Caption: sense mutations. We then identified the cell cycle pathway containing 124 genes (Supplementary Table **S18**)  Table S18
Genes (31): CDC25B, CDC25C, CDC26, CDC27, CDC45, CDC6, CDC7, CDK1, CDK2, CDK4, CDK6, CDK7, CDKN1A, CDKN1B, CDKN1C, CDKN2A, CDKN2B, CDKN2C, CDKN2D, CHEK1, CHEK2, CREBBP, CUL1, DBF4, E2F1, E2F2, E2F3, E2F4, E2F5, EP300, ESPL1

Column: 41419_2020_2408_MOESM31_ESM.xlsx-Members_of_cell_cycle_pathway-Symbol_2
Caption: sense mutations. We then identified the cell cycle pathway containing 124 genes (Supplementary Table **S18**)  Table S18
Genes (31): FZR1, GADD45A, GADD45B, GADD45G, GSK3B, HDAC1, HDAC2, MAD1L1, MAD2L1, MAD2L2, MCM2, MCM3, MCM4, MCM5, MCM6, MCM7, MDM2, MYC, ORC1, ORC2, ORC3, ORC4, ORC5, ORC6, PCNA, PKMYT1, PLK1, PRKDC, PTTG1, PTTG2, RAD21

Column: 41419_2020_2408_MOESM31_ESM.xlsx-Members_of_cell_cycle_pathway-Symbol_3
Caption: sense mutations. We then identified the cell cycle pathway containing 124 genes (Supplementary Table **S18**)  Table S18
Genes (31): RB1, RBL1, RBL2, RBX1, SFN, SKP1, SKP2, SMAD2, SMAD3, SMAD4, SMC1A, SMC1B, SMC3, STAG1, STAG2, TFDP1, TFDP2, TGFB1, TGFB2, TGFB3, TP53, TTK, WEE1, WEE2, YWHAB, YWHAE, YWHAG, YWHAH, YWHAQ, YWHAZ, ZBTB17

Column: 41419_2020_2408_MOESM18_ESM.xlsx-Neg_Genes_in_more_5_types-Symble
Caption: 25, “DNA replication”, and “oocyte meiosis” pathways, whereas the top-ranking negative genes (Supplementary Table **S5**)  Table S5
Genes (85): ABAT, ADAMTS8, ADCY5, ADGRA2, AFAP1L2, ANK3, ATP1B2, ATP8B2, BEX4, BOC, BTG2, C1QTNF7, CAB39L, CACNA1C, CAVIN2, CBX7, CD1E, CEP68, CHST10, COL4A3, CORO2B, CYS1, DDB2, DLL1, DNAJC18, DRC11, DYNC1I2, DZIP1, EFEMP1, EFS, EPHX2, ETS1, FCER1A, FLRT2, FRMD4A, GNAO1, GPRASP1, HSPB8, IGIP, IKZF4, IL33, IRAG1, KIF26A, KLHDC1, LDLRAD4, LHFPL6, LRCH2, MAGEE1, MAPK10, MYH11, NFASC, NME5, NRIP2, NT5C2, NTRK2, PDZD4, PEG3, PLEKHG1, PRICKLE2, RAPGEF4, RASGRP2, RCBTB2, RERG, RGS5, SALL2, SCN4B, SERP2, SETBP1, SH3YL1, SLC22A17, SLIT3, SPATA18, SPRY1, SULT1C4, SYNPO2, TCEAL3, TMEM132E, TUB, VILL, WDR35, ZFP2, ZNF135, ZNF354C, ZNF423, ZNF662

Column: 41419_2020_2408_MOESM17_ESM.xlsx-Pos_Genes_in_more_5_types-Symble
Caption: as among the top 400 in at least five types of cancers (Supplementary Table **S4**)  Table S4
Genes (226): ACP1, ACTL6A, ALG3, ANLN, ARHGAP11A, ARHGEF39, ASF1B, ASPM, ATP5MC3, AUNIP, AURKA, AURKB, BCL2L12, BIRC5, BLM, BRI3BP, BUB1, BUB1B, BUB3, CACYBP, CCNA2, CCNB1, CCNB2, CCNE2, CCT5, CDC20, CDC25A, CDC25C, CDC45, CDC6, CDCA2, CDCA3, CDCA5, CDCA8, CDK1, CDK4, CDKN3, CDT1, CENPA, CENPE, CENPF, CENPL, CENPM, CENPQ, CEP55, CHAF1A, CHCHD3, CHEK2, CIP2A, CKAP2L, CKS2, DDIAS, DDX39A, DEPDC1, DEPDC1B, DIAPH3, DLGAP5, DNA2, DONSON, DSCC1, DTL, E2F1, E2F2, EBP, EIF2AK1, EME1, ERCC6L, ESCO2, ESPL1, EXO1, EZH2, FANCA, FANCI, FASTKD4, FBXO5, FEN1, FLAD1, FOXM1, GDF15, GINS2, GMNN, GMPS, GTSE1, H2AZ1, HASPIN, HDGF, HJURP, IARS2, ILF2, IQGAP3, KIF11, KIF14, KIF15, KIF18A, KIF18B, KIF20A, KIF23, KIF2C, KIF4A, KIFC1, KNL1, KPNA2, LAGE3, LIN9, LMNB1, LMNB2, LONP1, LRR1, MAD2L1, MAGOHB, MCM10, MCM5, MCM6, MDH1, MELK, MIS18A, MKI67, MRPL11, MRPL13, MRPL14, MRPL15, MRPL51, MTFR2, MTHFD2, MVD, MYBL2, NCAPG, NCAPG2, NCAPH, NDC80, NDUFB9, NEIL3, NEK2, NOL10, NOP10, NUDT8, NUF2, OIP5, ORC1, ORC6, OTX1, PAICS, PAIP1, PAQR4, PARPBP, PBK, PCLAF, PCNA, PFDN2, PIMREG, PKMYT1, PLEK2, PLK1, PLK4, POC1A, POLD1, POLE2, POLQ, POP4, POP7, PPAT, PPM1G, PRC1, PSMD8, PTCD1, PTTG1, PYCR1, RACGAP1, RAD18, RAD51, RAD51AP1, RAD54L, RANBP1, RFC2, RFC4, RHEB, RHEBL1, RPA3, RRM1, RRM2, RUMY1, RUMY2, RUMY4, SAC3D1, SACK1D, SASS6, SEC13, SGO1, SGO2, SHCBP1, SHMT2, SKA1, SKA3, SLC35A2, SPC24, SPC25, SPR, STIL, SUV39H1, TACC3, TCF19, TICRR, TIMM50, TK1, TMEM106C, TNFSF9, TOP2A, TPX2, TRAIP, TRIP13, TROAP, TTK, TUBA1B, TYMS, UBE2C, UBE2S, UBE2T, UCK2, UHRF1, UQCRC1, WDR12, WDR62, ZNF367, ZNF695, ZWILCH, ZWINT
